Paper: PMC10776601 (part 31 of 47)
Source: Rummagene, which extracts columns of genes from supplementary tables. Genes are given as human symbols even where the study used another organism, and not in the table's order.

Column: 41598_2024_51427_MOESM2_ESM.xlsx-12_shMfn1_DMSO_Jensen_Enrichr-Unnamed_213
Caption: DMSO and shMfn1 TMZ cells, respectively, detected in three replicates per condition (Supplementary Dataset **S1**)  Supplementary Dataset S1
Genes (16): ACP1, ARL3, CRK, EDF1, EIF3F, FUS, GALK1, GAPDH, MAPK1, NONO, P4HB, RAB5C, TPD52L2, TPP2, TPT1, TSG101

Column: 41598_2024_51427_MOESM2_ESM.xlsx-12_shMfn1_DMSO_Jensen_Enrichr-Unnamed_214
Caption: DMSO and shMfn1 TMZ cells, respectively, detected in three replicates per condition (Supplementary Dataset **S1**)  Supplementary Dataset S1
Genes (16): ALDH9A1, ATXN10, BPNT1, CBX1, CBX3, CRK, DNAJC3, EIF3B, FBLN1, ITGB1, MAN2B1, MARCKS, PGM1, PSMD11, SUGT1, TSG101

Column: 41598_2024_51427_MOESM2_ESM.xlsx-12_shMfn1_DMSO_Jensen_Enrichr-Unnamed_215
Caption: DMSO and shMfn1 TMZ cells, respectively, detected in three replicates per condition (Supplementary Dataset **S1**)  Supplementary Dataset S1
Genes (15): ALDH9A1, APP, BUB3, EIF3A, EIF3C, EIF3L, EIF5A, HSPA4, LGALS3BP, NDRG1, PKM, PSMD14, RAB1A, TBCA, UBA1

Column: 41598_2024_51427_MOESM2_ESM.xlsx-12_shMfn1_DMSO_Jensen_Enrichr-Unnamed_216
Caption: DMSO and shMfn1 TMZ cells, respectively, detected in three replicates per condition (Supplementary Dataset **S1**)  Supplementary Dataset S1
Genes (15): ACAT2, ACTBL2, ACTR3, BLMH, CANT1, EEF2, EIF3A, MARCKSL1, MCM7, NONO, PSAT1, PSMD13, RAB1A, SPARC, TPT1

Column: 41598_2024_51427_MOESM2_ESM.xlsx-12_shMfn1_DMSO_Jensen_Enrichr-Unnamed_217
Caption: DMSO and shMfn1 TMZ cells, respectively, detected in three replicates per condition (Supplementary Dataset **S1**)  Supplementary Dataset S1
Genes (16): ACTR2, CANT1, CBX1, CUL1, DUT, EIF3B, FBLN5, GLO1, IFI30, IMPDH2, LSM3, NPC2, PRKCSH, RAN, SRSF1, UBE2K

Column: 41598_2024_51427_MOESM2_ESM.xlsx-12_shMfn1_DMSO_Jensen_Enrichr-Unnamed_218
Caption: DMSO and shMfn1 TMZ cells, respectively, detected in three replicates per condition (Supplementary Dataset **S1**)  Supplementary Dataset S1
Genes (15): APP, ARL3, CDC42, EIF3B, GALK1, GLOD4, HSP90AA1, HSP90B1, IGF2R, LAMC1, NUDT5, SGTA, SLC25A5, SRSF1, TBCA

Column: 41598_2024_51427_MOESM2_ESM.xlsx-12_shMfn1_DMSO_Jensen_Enrichr-Unnamed_219
Caption: DMSO and shMfn1 TMZ cells, respectively, detected in three replicates per condition (Supplementary Dataset **S1**)  Supplementary Dataset S1
Genes (14): CDC42, COPS4, DNAJA2, EEF2, GANAB, GAPDH, LAMB1, NOP2, PDCD6IP, SPARC, STIP1, UBE2L3, YBX1, YWHAE

Column: 41598_2024_51427_MOESM2_ESM.xlsx-12_shMfn1_DMSO_Jensen_Enrichr-Unnamed_220
Caption: DMSO and shMfn1 TMZ cells, respectively, detected in three replicates per condition (Supplementary Dataset **S1**)  Supplementary Dataset S1
Genes (14): CRK, CUL1, EDF1, EIF3H, GANAB, HNRNPA1, HNRNPAB, HSP90AB1, IFI30, LMNB1, LSM3, QDPR, RPS14, SDCBP

Column: 41598_2024_51427_MOESM2_ESM.xlsx-12_shMfn1_DMSO_Jensen_Enrichr-Unnamed_221
Caption: DMSO and shMfn1 TMZ cells, respectively, detected in three replicates per condition (Supplementary Dataset **S1**)  Supplementary Dataset S1
Genes (15): ALDH9A1, CYB5A, DNAJC3, DPP7, EIF3E, FBLN1, G3BP1, HNRNPA1, IGF2R, LGALS1, NSFL1C, NUDT5, RBM3, SOD1, WDR1

Column: 41598_2024_51427_MOESM2_ESM.xlsx-12_shMfn1_DMSO_Jensen_Enrichr-Unnamed_222
Caption: DMSO and shMfn1 TMZ cells, respectively, detected in three replicates per condition (Supplementary Dataset **S1**)  Supplementary Dataset S1
Genes (15): COPS4, COPS6, CYB5A, HSPA8, MAN2A1, MARCKS, MARCKSL1, MCM7, NDRG1, P4HB, PKM, RAB1A, SCPEP1, SNRPD2, UBE2L3

Column: 41598_2024_51427_MOESM2_ESM.xlsx-12_shMfn1_DMSO_Jensen_Enrichr-Unnamed_223
Caption: DMSO and shMfn1 TMZ cells, respectively, detected in three replicates per condition (Supplementary Dataset **S1**)  Supplementary Dataset S1
Genes (15): ACAT2, ACTBL2, ARPC2, ATXN10, CANT1, DUT, EIF3L, G3BP1, MARCKSL1, PPP2R1A, PTBP1, QDPR, RPS14, UBE2I, YWHAB

Column: 41598_2024_51427_MOESM2_ESM.xlsx-12_shMfn1_DMSO_Jensen_Enrichr-Unnamed_224
Caption: DMSO and shMfn1 TMZ cells, respectively, detected in three replicates per condition (Supplementary Dataset **S1**)  Supplementary Dataset S1
Genes (15): CAPZB, DUT, EIF3A, FTH1, GLOD4, HSP90B1, HSPA5, LGALS1, NASP, NPC2, NSFL1C, PPIL1, PSAP, TYRP1, YBX1

Column: 41598_2024_51427_MOESM2_ESM.xlsx-12_shMfn1_DMSO_Jensen_Enrichr-Unnamed_225
Caption: DMSO and shMfn1 TMZ cells, respectively, detected in three replicates per condition (Supplementary Dataset **S1**)  Supplementary Dataset S1
Genes (15): API5, ARPC3, COPS6, DNAJA2, HMCN1, PPIL1, SCPEP1, SLC25A5, SNRPD2, SPR, SRSF1, STIP1, TPT1, TXNL1, UAP1L1

Column: 41598_2024_51427_MOESM2_ESM.xlsx-12_shMfn1_DMSO_Jensen_Enrichr-Unnamed_226
Caption: DMSO and shMfn1 TMZ cells, respectively, detected in three replicates per condition (Supplementary Dataset **S1**)  Supplementary Dataset S1
Genes (16): ARPC2, CA6, CDC42, EIF3B, FDPS, FUS, GAPDH, GNAS, LASP1, MET, PPP2R1A, RPL35A, SDCBP, SNRPD3, SUGT1, TXNL1

Column: 41598_2024_51427_MOESM2_ESM.xlsx-12_shMfn1_DMSO_Jensen_Enrichr-Unnamed_227
Caption: DMSO and shMfn1 TMZ cells, respectively, detected in three replicates per condition (Supplementary Dataset **S1**)  Supplementary Dataset S1
Genes (16): APP, ATP6V1E1, CAPZB, CBX3, CPE, CRK, DPP7, EIF3A, FTH1, GANAB, GAPDH, MARCKS, NASP, PGLS, RPL35A, UBE2I

Column: 41598_2024_51427_MOESM2_ESM.xlsx-12_shMfn1_DMSO_Jensen_Enrichr-Unnamed_228
Caption: DMSO and shMfn1 TMZ cells, respectively, detected in three replicates per condition (Supplementary Dataset **S1**)  Supplementary Dataset S1
Genes (16): ALDH9A1, ARPC3, CRK, EIF3B, HMCN1, HNRNPA1, HSPA5, MAN2A1, MARCKS, NEO1, NONO, PSAT1, RPS11, SPARC, SPR, TPP2

Column: 41598_2024_51427_MOESM2_ESM.xlsx-12_shMfn1_DMSO_Jensen_Enrichr-Unnamed_229
Caption: DMSO and shMfn1 TMZ cells, respectively, detected in three replicates per condition (Supplementary Dataset **S1**)  Supplementary Dataset S1
Genes (15): ALDH9A1, B2M, CYB5A, CYCS, GNAS, GOT2, HSPA4, IFI30, IMPDH2, PSAP, PSAT1, RAB1A, SCRN1, SNRPD3, YWHAH

Column: 41598_2024_51427_MOESM2_ESM.xlsx-12_shMfn1_DMSO_Jensen_Enrichr-Unnamed_230
Caption: DMSO and shMfn1 TMZ cells, respectively, detected in three replicates per condition (Supplementary Dataset **S1**)  Supplementary Dataset S1
Genes (14): ADAMTS1, ATP6V1E1, CANT1, CBX1, CPE, GLOD4, HSP90AA1, IMPDH2, MAN2B1, MARCKSL1, NUDT5, RAB1A, RPS10, UAP1L1

Column: 41598_2024_51427_MOESM2_ESM.xlsx-12_shMfn1_DMSO_Jensen_Enrichr-Unnamed_231
Caption: DMSO and shMfn1 TMZ cells, respectively, detected in three replicates per condition (Supplementary Dataset **S1**)  Supplementary Dataset S1
Genes (15): ARPC4, ASNS, ATP6AP2, CANT1, DNAJA2, DUT, FDPS, GLOD4, PGLS, RPS11, SRSF1, TMPO, TPP2, UBA1, UBE2L3

Column: 41598_2024_51427_MOESM2_ESM.xlsx-12_shMfn1_DMSO_Jensen_Enrichr-Unnamed_232
Caption: DMSO and shMfn1 TMZ cells, respectively, detected in three replicates per condition (Supplementary Dataset **S1**)  Supplementary Dataset S1
Genes (15): ACP1, API5, B2M, BLMH, CDC42, CYCS, DNAJA2, EIF2A, EIF3H, HSPA2, MSN, PPIL1, RPL13A, RPS14, SRSF1

Column: 41598_2024_51427_MOESM2_ESM.xlsx-12_shMfn1_DMSO_Jensen_Enrichr-Unnamed_233
Caption: DMSO and shMfn1 TMZ cells, respectively, detected in three replicates per condition (Supplementary Dataset **S1**)  Supplementary Dataset S1
Genes (15): ARSA, CDC42, EDF1, EEF2, EIF3E, EIF3H, FUS, GANAB, GGH, LGALS1, MAN2B1, RPS10, SAE1, TXNL1, YWHAG

Column: 41598_2024_51427_MOESM2_ESM.xlsx-12_shMfn1_DMSO_Jensen_Enrichr-Unnamed_234
Caption: DMSO and shMfn1 TMZ cells, respectively, detected in three replicates per condition (Supplementary Dataset **S1**)  Supplementary Dataset S1
Genes (15): ACTN1, CBX3, CCL5, EEF2, EIF2S1, EIF3E, EIF5A, GANAB, P4HB, RPL35A, RPS3A, SNRPD2, TMPO, UBA1, UBE2K

Column: 41598_2024_51427_MOESM2_ESM.xlsx-12_shMfn1_DMSO_Jensen_Enrichr-Unnamed_235
Caption: DMSO and shMfn1 TMZ cells, respectively, detected in three replicates per condition (Supplementary Dataset **S1**)  Supplementary Dataset S1
Genes (15): ACTR2, BLMH, CCL5, COPE, EIF2A, EIF2S1, HNRNPA1, HSPA4, LSM3, MARCKS, P4HB, PPP2R1A, REXO2, TALDO1, TPT1

Column: 41598_2024_51427_MOESM2_ESM.xlsx-12_shMfn1_DMSO_Jensen_Enrichr-Unnamed_236
Caption: DMSO and shMfn1 TMZ cells, respectively, detected in three replicates per condition (Supplementary Dataset **S1**)  Supplementary Dataset S1
Genes (14): ARSA, CYB5A, EIF3B, FTH1, GALK1, HNRNPA1, HSP90AA1, IGF2R, MIF, NONO, PSAT1, SAE1, SAFB, TPT1

Column: 41598_2024_51427_MOESM2_ESM.xlsx-12_shMfn1_DMSO_Jensen_Enrichr-Unnamed_237
Caption: DMSO and shMfn1 TMZ cells, respectively, detected in three replicates per condition (Supplementary Dataset **S1**)  Supplementary Dataset S1
Genes (15): ACTN1, ACTN4, ADSL, APP, CBX1, COPE, COPS4, CYB5A, DAG1, DNAJC3, EIF3B, IMPDH2, ITGB1, MARCKSL1, QDPR

Column: 41598_2024_51427_MOESM2_ESM.xlsx-12_shMfn1_DMSO_Jensen_Enrichr-Unnamed_238
Caption: DMSO and shMfn1 TMZ cells, respectively, detected in three replicates per condition (Supplementary Dataset **S1**)  Supplementary Dataset S1
Genes (14): APP, DUT, EIF4A1, GALK1, GLOD4, HMCN1, LGALS3BP, MARCKSL1, NSFL1C, PDCD6IP, SFPQ, SRRM1, TALDO1, TBCA

Column: 41598_2024_51427_MOESM2_ESM.xlsx-12_shMfn1_DMSO_Jensen_Enrichr-Unnamed_239
Caption: DMSO and shMfn1 TMZ cells, respectively, detected in three replicates per condition (Supplementary Dataset **S1**)  Supplementary Dataset S1
Genes (15): ARPC2, ATP6AP1, COPS6, DCT, DNAJA2, DUT, EEF2, EIF4A1, ITGB1, MCM7, MIF, NUDT5, PPIL1, SNRPD3, SUB1

Column: 41598_2024_51427_MOESM2_ESM.xlsx-12_shMfn1_DMSO_Jensen_Enrichr-Unnamed_240
Caption: DMSO and shMfn1 TMZ cells, respectively, detected in three replicates per condition (Supplementary Dataset **S1**)  Supplementary Dataset S1
Genes (15): ACTB, ACTN4, ANGPT2, ARPC2, ATP6AP2, ATP6V1E1, CAPRIN1, CDC37, EEF1D, EIF3H, LGALS3BP, LSM3, NUDT5, PPIL1, PRKCSH

Column: 41598_2024_51427_MOESM2_ESM.xlsx-12_shMfn1_DMSO_Jensen_Enrichr-Unnamed_241
Caption: DMSO and shMfn1 TMZ cells, respectively, detected in three replicates per condition (Supplementary Dataset **S1**)  Supplementary Dataset S1
Genes (15): ACTB, ANGPT2, EIF3E, GNAS, IGF2R, LAMC1, LAP3, MCM3, MCM7, NASP, RPL13A, RPS11, SEMA4B, SRRM1, UBE2L3

Column: 41598_2024_51427_MOESM2_ESM.xlsx-12_shMfn1_DMSO_Jensen_Enrichr-Unnamed_242
Caption: DMSO and shMfn1 TMZ cells, respectively, detected in three replicates per condition (Supplementary Dataset **S1**)  Supplementary Dataset S1
Genes (15): ARPC3, B2M, COPS4, EDF1, MCM4, P4HB, PRKCSH, RPS14, SEMA4B, SUB1, TLN1, TPP2, TXNL1, UBE2L3, YBX1

Column: 41598_2024_51427_MOESM2_ESM.xlsx-12_shMfn1_DMSO_Jensen_Enrichr-Unnamed_243
Caption: DMSO and shMfn1 TMZ cells, respectively, detected in three replicates per condition (Supplementary Dataset **S1**)  Supplementary Dataset S1
Genes (15): CDC37, CYCS, EZR, LAMC1, LMNB1, NACA, QDPR, RPL35A, RPS10, RPS14, RPS17, RPS3A, SNRPA1, TPT1, TXNL1

Column: 41598_2024_51427_MOESM2_ESM.xlsx-12_shMfn1_DMSO_Jensen_Enrichr-Unnamed_244
Caption: DMSO and shMfn1 TMZ cells, respectively, detected in three replicates per condition (Supplementary Dataset **S1**)  Supplementary Dataset S1
Genes (15): CAPRIN1, EIF3B, LAP3, MAN2B1, MARCKS, MCM6, NSFL1C, PFN1, RBM3, RPL35A, RPS16, RPS17, SFPQ, TMPO, YBX1

Column: 41598_2024_51427_MOESM2_ESM.xlsx-12_shMfn1_DMSO_Jensen_Enrichr-Unnamed_245
Caption: DMSO and shMfn1 TMZ cells, respectively, detected in three replicates per condition (Supplementary Dataset **S1**)  Supplementary Dataset S1
Genes (15): ALB, APP, COPS6, EIF2A, GAPDH, LGALS1, LMNB1, MARCKS, PKM, PSAT1, RPS16, SCPEP1, SDC4, TLN1, UBA1

Column: 41598_2024_51427_MOESM2_ESM.xlsx-12_shMfn1_DMSO_Jensen_Enrichr-Unnamed_246
Caption: DMSO and shMfn1 TMZ cells, respectively, detected in three replicates per condition (Supplementary Dataset **S1**)  Supplementary Dataset S1
Genes (15): ARPC2, ARSA, BLMH, CDK2, EEF1D, EIF4A1, EZR, IMPDH2, LGALS1, MCM2, PSAT1, PTBP1, RBM3, SNRPD2, TXN

Column: 41598_2024_51427_MOESM2_ESM.xlsx-12_shMfn1_DMSO_Jensen_Enrichr-Unnamed_247
Caption: DMSO and shMfn1 TMZ cells, respectively, detected in three replicates per condition (Supplementary Dataset **S1**)  Supplementary Dataset S1
Genes (15): ACTN1, CAPZB, GLOD4, GNB1, GSPT1, IMPDH2, MCM6, NASP, OTUB1, PFN1, RPS19, SCPEP1, SNRPD2, SPARC, UBE2K

Column: 41598_2024_51427_MOESM2_ESM.xlsx-12_shMfn1_DMSO_Jensen_Enrichr-Unnamed_248
Caption: DMSO and shMfn1 TMZ cells, respectively, detected in three replicates per condition (Supplementary Dataset **S1**)  Supplementary Dataset S1
Genes (15): ARPC3, COPE, DNAJA2, GLOD4, MET, NUDT5, PPP2R1A, PTBP1, RAB1A, RPS19, SDC4, SNX3, SPR, TALDO1, UBE2N

Column: 41598_2024_51427_MOESM2_ESM.xlsx-12_shMfn1_DMSO_Jensen_Enrichr-Unnamed_249
Caption: DMSO and shMfn1 TMZ cells, respectively, detected in three replicates per condition (Supplementary Dataset **S1**)  Supplementary Dataset S1
Genes (14): ACTB, CA6, CAPZB, DNAJA2, EIF3H, FTH1, GALK1, GAPDH, GNAS, MIF, PCBP1, PDXK, PPP2R1A, TXN

Column: 41598_2024_51427_MOESM2_ESM.xlsx-12_shMfn1_DMSO_Jensen_Enrichr-Unnamed_250
Caption: DMSO and shMfn1 TMZ cells, respectively, detected in three replicates per condition (Supplementary Dataset **S1**)  Supplementary Dataset S1
Genes (15): ACTN4, BSG, CANT1, CPE, CYCS, EIF3E, EIF3H, FTH1, GSPT1, ITGB1, MCM2, PCBP2, PGLS, SPR, UBE2L3

Column: 41598_2024_51427_MOESM2_ESM.xlsx-12_shMfn1_DMSO_Jensen_Enrichr-Unnamed_251
Caption: DMSO and shMfn1 TMZ cells, respectively, detected in three replicates per condition (Supplementary Dataset **S1**)  Supplementary Dataset S1
Genes (15): ALDH9A1, ASL, BSG, CA6, DAG1, EIF3E, NEO1, P4HB, RPS14, SAE1, SNX3, SRRM1, TPP2, WBP2, YWHAE

Column: 41598_2024_51427_MOESM2_ESM.xlsx-12_shMfn1_DMSO_Jensen_Enrichr-Unnamed_252
Caption: DMSO and shMfn1 TMZ cells, respectively, detected in three replicates per condition (Supplementary Dataset **S1**)  Supplementary Dataset S1
Genes (15): ATXN10, COPE, CYCS, DAG1, HMCN1, HSP90AB1, MAP4, NIF3L1, P4HB, PCBP1, PGLS, PGM1, RAB1A, RPS17, SRSF1

Column: 41598_2024_51427_MOESM2_ESM.xlsx-12_shMfn1_DMSO_Jensen_Enrichr-Unnamed_253
Caption: DMSO and shMfn1 TMZ cells, respectively, detected in three replicates per condition (Supplementary Dataset **S1**)  Supplementary Dataset S1
Genes (15): ATXN10, GUSB, HMCN1, ITGB1, MAN2B1, PCBP2, RPS16, SLC3A2, SNRPD3, SPTBN1, SUB1, TPT1, USP14, WDR1, YWHAG

Column: 41598_2024_51427_MOESM2_ESM.xlsx-12_shMfn1_DMSO_Jensen_Enrichr-Unnamed_254
Caption: DMSO and shMfn1 TMZ cells, respectively, detected in three replicates per condition (Supplementary Dataset **S1**)  Supplementary Dataset S1
Genes (15): ASL, CDC37, CTSA, EIF3B, LGALS1, MCM7, NEO1, PDXK, PTGDS, SNRPD3, SRM, TPT1, UBA1, YWHAE, YWHAH

Column: 41598_2024_51427_MOESM2_ESM.xlsx-12_shMfn1_DMSO_Jensen_Enrichr-Unnamed_255
Caption: DMSO and shMfn1 TMZ cells, respectively, detected in three replicates per condition (Supplementary Dataset **S1**)  Supplementary Dataset S1
Genes (15): APP, ATP6V1E1, BLMH, CANT1, EIF3B, HSP90AA1, HSPD1, LAP3, MAP4, PRKCSH, PTGDS, RCC2, SNRPD2, WDR1, YWHAG

Column: 41598_2024_51427_MOESM2_ESM.xlsx-12_shMfn1_DMSO_Jensen_Enrichr-Unnamed_256
Caption: DMSO and shMfn1 TMZ cells, respectively, detected in three replicates per condition (Supplementary Dataset **S1**)  Supplementary Dataset S1
Genes (15): APP, ATP6AP1, ATP6V1E1, EIF4A1, GANAB, HARS2, LAMA4, MCM7, RPS11, RPS19, SAE1, SPTBN1, TLN1, YWHAB, YWHAH

Column: 41598_2024_51427_MOESM2_ESM.xlsx-12_shMfn1_DMSO_Jensen_Enrichr-Unnamed_257
Caption: DMSO and shMfn1 TMZ cells, respectively, detected in three replicates per condition (Supplementary Dataset **S1**)  Supplementary Dataset S1
Genes (15): ATP6AP2, B2M, CAND1, CRMP1, CTSA, EIF4A1, EZR, HSP90AA1, LAMC1, PAICS, PPP2R1A, RPS11, SPARC, UBE2K, YWHAB

Column: 41598_2024_51427_MOESM2_ESM.xlsx-12_shMfn1_DMSO_Jensen_Enrichr-Unnamed_258
Caption: DMSO and shMfn1 TMZ cells, respectively, detected in three replicates per condition (Supplementary Dataset **S1**)  Supplementary Dataset S1
Genes (15): ATP6AP2, B2M, COPE, FTH1, HMGB2, MANF, NUDT5, PFN1, PUF60, RCC2, RPL13A, RPS10, SLC3A2, SPARC, YBX1

Column: 41598_2024_51427_MOESM2_ESM.xlsx-12_shMfn1_DMSO_Jensen_Enrichr-Unnamed_259
Caption: DMSO and shMfn1 TMZ cells, respectively, detected in three replicates per condition (Supplementary Dataset **S1**)  Supplementary Dataset S1
Genes (15): ACTB, BSG, EDF1, GALK1, HARS2, IFI30, LAMC1, RBBP4, RPL13A, RPS10, RPS13, RPS26, SCPEP1, SDC4, SRM

Column: 41598_2024_51427_MOESM2_ESM.xlsx-12_shMfn1_DMSO_Jensen_Enrichr-Unnamed_260
Caption: DMSO and shMfn1 TMZ cells, respectively, detected in three replicates per condition (Supplementary Dataset **S1**)  Supplementary Dataset S1
Genes (15): ARSA, DAG1, EDF1, GANAB, ITGB1, LASP1, MAT2A, NUDT5, PAICS, RPS13, RPS25, RPS3A, TXN, UBE2L3, YBX1

Column: 41598_2024_51427_MOESM2_ESM.xlsx-12_shMfn1_DMSO_Jensen_Enrichr-Unnamed_261
Caption: DMSO and shMfn1 TMZ cells, respectively, detected in three replicates per condition (Supplementary Dataset **S1**)  Supplementary Dataset S1
Genes (15): ACTB, ACTN1, ARSA, CAPZB, EIF4H, GSPT1, HMCN1, LGALS3BP, MANF, RBBP4, REXO2, RPS14, RPS28, RPS3A, RPS4X

Column: 41598_2024_51427_MOESM2_ESM.xlsx-12_shMfn1_DMSO_Jensen_Enrichr-Unnamed_262
Caption: DMSO and shMfn1 TMZ cells, respectively, detected in three replicates per condition (Supplementary Dataset **S1**)  Supplementary Dataset S1
Genes (15): ACTN1, CAPZB, FUBP1, MAPK1, MAT2A, MCM7, REXO2, RPS17, RPS26, SAFB, SNRPD3, SNX3, SPR, TALDO1, UBE2L3

Column: 41598_2024_51427_MOESM2_ESM.xlsx-12_shMfn1_DMSO_Jensen_Enrichr-Unnamed_263
Caption: DMSO and shMfn1 TMZ cells, respectively, detected in three replicates per condition (Supplementary Dataset **S1**)  Supplementary Dataset S1
Genes (15): BPNT1, DNAJC3, EIF4H, GM2A, MIF, PCBP1, PRKCSH, PTGDS, RPL27A, RPS14, RPS16, RPS25, SAFB, SCRN1, TALDO1

Column: 41598_2024_51427_MOESM2_ESM.xlsx-12_shMfn1_DMSO_Jensen_Enrichr-Unnamed_264
Caption: DMSO and shMfn1 TMZ cells, respectively, detected in three replicates per condition (Supplementary Dataset **S1**)  Supplementary Dataset S1
Genes (15): ACTN4, ADAMTS1, ATP6V1E1, BUB3, CALU, DNAJC3, LAMC1, LGALS1, MARCKSL1, MIF, NEO1, PCBP2, RPS17, RPS28, SFPQ

Column: 41598_2024_51427_MOESM2_ESM.xlsx-12_shMfn1_DMSO_Jensen_Enrichr-Unnamed_265
Caption: DMSO and shMfn1 TMZ cells, respectively, detected in three replicates per condition (Supplementary Dataset **S1**)  Supplementary Dataset S1
Genes (15): ACTN4, ACTR3, ASL, DCT, FUBP1, GRB2, MARCKSL1, PGLS, RPS11, RPS16, RRM1, SFPQ, SNRPD2, SUB1, YBX1

Column: 41598_2024_51427_MOESM2_ESM.xlsx-12_shMfn1_DMSO_Jensen_Enrichr-Unnamed_266
Caption: DMSO and shMfn1 TMZ cells, respectively, detected in three replicates per condition (Supplementary Dataset **S1**)  Supplementary Dataset S1
Genes (15): ACTR2, B2M, CDC37, DCT, DUT, EEF1D, LGALS1, LMNB1, MAP4, NEO1, RPL27A, RPS19, RPS20, RRM2, SUB1

Column: 41598_2024_51427_MOESM2_ESM.xlsx-12_shMfn1_DMSO_Jensen_Enrichr-Unnamed_267
Caption: DMSO and shMfn1 TMZ cells, respectively, detected in three replicates per condition (Supplementary Dataset **S1**)  Supplementary Dataset S1
Genes (15): ACP1, CALU, CDC37, EEF1D, HSP90AA1, LAMB2, LAP3, MCM3, PPP2R1A, RBM3, RPS10, RPS21, SGTA, SNRPD2, SPTBN1

Column: 41598_2024_51427_MOESM2_ESM.xlsx-12_shMfn1_DMSO_Jensen_Enrichr-Unnamed_268
Caption: DMSO and shMfn1 TMZ cells, respectively, detected in three replicates per condition (Supplementary Dataset **S1**)  Supplementary Dataset S1
Genes (15): ATP6AP1, CTSA, FTH1, GRB2, LAMB1, LAP3, MCM3, MCM4, RPS13, RPS19, RPS23, SCPEP1, TLN1, TXNL1, YWHAG

Column: 41598_2024_51427_MOESM2_ESM.xlsx-12_shMfn1_DMSO_Jensen_Enrichr-Unnamed_269
Caption: DMSO and shMfn1 TMZ cells, respectively, detected in three replicates per condition (Supplementary Dataset **S1**)  Supplementary Dataset S1
Genes (15): ARSA, ATP6V1B2, BSG, ECM1, EIF5A, EZR, HNRNPAB, PDAP1, PPP2R1A, PTBP1, RCC2, RPL13A, RPS20, SNRPA1, TLN1

Column: 41598_2024_51427_MOESM2_ESM.xlsx-12_shMfn1_DMSO_Jensen_Enrichr-Unnamed_270
Caption: DMSO and shMfn1 TMZ cells, respectively, detected in three replicates per condition (Supplementary Dataset **S1**)  Supplementary Dataset S1
Genes (15): ACTN1, ACTR2, CAPZB, CLIC4, DAG1, EZR, FTH1, HARS2, LAMB1, MCM4, MCM6, PFN1, RPS21, RPS3A, SOD1

Column: 41598_2024_51427_MOESM2_ESM.xlsx-12_shMfn1_DMSO_Jensen_Enrichr-Unnamed_271
Caption: DMSO and shMfn1 TMZ cells, respectively, detected in three replicates per condition (Supplementary Dataset **S1**)  Supplementary Dataset S1
Genes (15): AP1B1, BSG, DNAJC3, GAPDH, HMCN1, HSP90AA1, IGSF8, MARCKS, PAICS, PFN1, PTPRS, RPS23, SNRPA1, SPR, TPD52L2

Column: 41598_2024_51427_MOESM2_ESM.xlsx-12_shMfn1_DMSO_Jensen_Enrichr-Unnamed_272
Caption: DMSO and shMfn1 TMZ cells, respectively, detected in three replicates per condition (Supplementary Dataset **S1**)  Supplementary Dataset S1
Genes (15): ADSL, CA6, DAG1, ECM1, EIF3L, IGSF8, MANF, MCM2, MCM6, OLA1, SDC4, SFPQ, SNRPD3, SOD1, TALDO1

Column: 41598_2024_51427_MOESM2_ESM.xlsx-12_shMfn1_DMSO_Jensen_Enrichr-Unnamed_273
Caption: DMSO and shMfn1 TMZ cells, respectively, detected in three replicates per condition (Supplementary Dataset **S1**)  Supplementary Dataset S1
Genes (15): AKR1B1, CLIC4, EEF1D, GALNS, GAPDH, GLOD4, HMCN1, MIF, OTUB1, PDCD6IP, PGLS, PTGDS, RPS26, SDC4, TXN

Column: 41598_2024_51427_MOESM2_ESM.xlsx-12_shMfn1_DMSO_Jensen_Enrichr-Unnamed_274
Caption: DMSO and shMfn1 TMZ cells, respectively, detected in three replicates per condition (Supplementary Dataset **S1**)  Supplementary Dataset S1
Genes (15): ACTN4, ATP6AP1, ATP6V1E1, DNAJA2, GUSB, MARCKS, MCM2, MCM3, PTPRS, RAB1A, RPS25, SNRPD3, SNX3, SYNCRIP, TXN

Column: 41598_2024_51427_MOESM2_ESM.xlsx-12_shMfn1_DMSO_Jensen_Enrichr-Unnamed_275
Caption: DMSO and shMfn1 TMZ cells, respectively, detected in three replicates per condition (Supplementary Dataset **S1**)  Supplementary Dataset S1
Genes (15): ATP6AP2, ATP6V1B2, HINT1, NEO1, OLA1, OTUB1, P4HB, PCBP1, PDXK, PTGDS, RPS11, RPS28, SNX3, SUB1, XPNPEP1

Column: 41598_2024_51427_MOESM2_ESM.xlsx-12_shMfn1_DMSO_Jensen_Enrichr-Unnamed_276
Caption: DMSO and shMfn1 TMZ cells, respectively, detected in three replicates per condition (Supplementary Dataset **S1**)  Supplementary Dataset S1
Genes (15): AKR1B1, ATP6V1E1, CANT1, CDC37, FUBP1, MCM4, NEU1, PCBP1, PGM1, PSAT1, RAB1A, RPL13A, SDF4, SIL1, SUGT1

Column: 41598_2024_51427_MOESM2_ESM.xlsx-12_shMfn1_DMSO_Jensen_Enrichr-Unnamed_277
Caption: DMSO and shMfn1 TMZ cells, respectively, detected in three replicates per condition (Supplementary Dataset **S1**)  Supplementary Dataset S1
Genes (15): B2M, CHMP3, EDF1, EIF3A, IMPDH2, LAP3, NEU1, PCBP2, PDXK, PHGDH, RPL27A, RPS11, SYNCRIP, WBP2, YWHAG

Column: 41598_2024_51427_MOESM2_ESM.xlsx-12_shMfn1_DMSO_Jensen_Enrichr-Unnamed_278
Caption: DMSO and shMfn1 TMZ cells, respectively, detected in three replicates per condition (Supplementary Dataset **S1**)  Supplementary Dataset S1
Genes (15): ASL, CALU, CANT1, EIF3B, GLOD4, HINT1, PCBP2, QSOX1, RPS10, RPS3A, SIL1, SNRPA1, SRSF1, TLN1, YWHAH

Column: 41598_2024_51427_MOESM2_ESM.xlsx-12_shMfn1_DMSO_Jensen_Enrichr-Unnamed_279
Caption: DMSO and shMfn1 TMZ cells, respectively, detected in three replicates per condition (Supplementary Dataset **S1**)  Supplementary Dataset S1
Genes (14): APOE, ASL, B2M, DNAJA2, EZR, GRB2, HSP90AA1, MCM6, RAC1, REXO2, RPS13, SDF4, SLC3A2, WBP2

Column: 41598_2024_51427_MOESM2_ESM.xlsx-12_shMfn1_DMSO_Jensen_Enrichr-Unnamed_280
Caption: DMSO and shMfn1 TMZ cells, respectively, detected in three replicates per condition (Supplementary Dataset **S1**)  Supplementary Dataset S1
Genes (14): APOE, ATP6AP1, DNAJC3, EIF2A, EIF3H, MAP4, PFN1, PHGDH, RPS10, RPS20, SLC25A5, SPTAN1, SRM, TYRP1

Column: 41598_2024_51427_MOESM2_ESM.xlsx-12_shMfn1_DMSO_Jensen_Enrichr-Unnamed_281
Caption: DMSO and shMfn1 TMZ cells, respectively, detected in three replicates per condition (Supplementary Dataset **S1**)  Supplementary Dataset S1
Genes (14): ARSA, ARSB, ATP6AP2, CTSB, EIF3E, GAPDH, HSPD1, IGSF8, MAP4, QSOX1, RPS13, RPS21, SFPQ, SRSF1

Column: 41598_2024_51427_MOESM2_ESM.xlsx-12_shMfn1_DMSO_Jensen_Enrichr-Unnamed_282
Caption: DMSO and shMfn1 TMZ cells, respectively, detected in three replicates per condition (Supplementary Dataset **S1**)  Supplementary Dataset S1
Genes (14): ACTN1, ARSB, ATXN10, CAP1, CDC42, EIF2A, MCM2, PKM, RAC1, RPL13A, RPS23, SDC4, SLC3A2, SPTBN1

Column: 41598_2024_51427_MOESM2_ESM.xlsx-12_shMfn1_DMSO_Jensen_Enrichr-Unnamed_283
Caption: DMSO and shMfn1 TMZ cells, respectively, detected in three replicates per condition (Supplementary Dataset **S1**)  Supplementary Dataset S1
Genes (14): ARSA, CCT3, CTSA, ECM1, EDF1, EEF1D, GANAB, SPTAN1, SPTBN1, SRM, SUGT1, TALDO1, TXN, USP14

Column: 41598_2024_51427_MOESM2_ESM.xlsx-12_shMfn1_DMSO_Jensen_Enrichr-Unnamed_284
Caption: DMSO and shMfn1 TMZ cells, respectively, detected in three replicates per condition (Supplementary Dataset **S1**)  Supplementary Dataset S1
Genes (14): ACTN1, CAND1, CCT2, CLIC4, CTSA, CTSB, EIF3A, HSPD1, MCM6, MIF, RPS3A, SNX3, VAT1, WBP2

Column: 41598_2024_51427_MOESM2_ESM.xlsx-12_shMfn1_DMSO_Jensen_Enrichr-Unnamed_285
Caption: DMSO and shMfn1 TMZ cells, respectively, detected in three replicates per condition (Supplementary Dataset **S1**)  Supplementary Dataset S1
Genes (14): ACTN4, CAP1, CDV3, GANAB, GNG12, MET, PCBP1, PTPRS, PUF60, REXO2, SRSF1, TALDO1, TPT1, VAT1

Column: 41598_2024_51427_MOESM2_ESM.xlsx-12_shMfn1_DMSO_Jensen_Enrichr-Unnamed_286
Caption: DMSO and shMfn1 TMZ cells, respectively, detected in three replicates per condition (Supplementary Dataset **S1**)  Supplementary Dataset S1
Genes (14): CAND1, CCT3, CTSZ, DBNL, EIF3B, GAPDH, GNG12, MIF, NEU1, PAICS, RBBP4, RPL36A, SAFB, SUB1

Column: 41598_2024_51427_MOESM2_ESM.xlsx-12_shMfn1_DMSO_Jensen_Enrichr-Unnamed_287
Caption: DMSO and shMfn1 TMZ cells, respectively, detected in three replicates per condition (Supplementary Dataset **S1**)  Supplementary Dataset S1
Genes (13): ACTN4, AKR1A1, ATP1A1, CCT2, CDC37, DNAJC3, MAT2A, MCM2, OLA1, PAICS, PCBP2, PUF60, RPS26

Column: 41598_2024_51427_MOESM2_ESM.xlsx-12_shMfn1_DMSO_Jensen_Enrichr-Unnamed_288
Caption: DMSO and shMfn1 TMZ cells, respectively, detected in three replicates per condition (Supplementary Dataset **S1**)  Supplementary Dataset S1
Genes (13): AKR1B1, ALDH9A1, ASL, CACYBP, CCT6A, CDV3, EIF4H, HSPD1, LAP3, RBBP4, RPS26, SFPQ, SUB1

Column: 41598_2024_51427_MOESM2_ESM.xlsx-12_shMfn1_DMSO_Jensen_Enrichr-Unnamed_289
Caption: DMSO and shMfn1 TMZ cells, respectively, detected in three replicates per condition (Supplementary Dataset **S1**)  Supplementary Dataset S1
Genes (13): APOE, CCT6A, CDC37, CDC42, DBNL, DCT, MAPK1, MAT2A, OTUB1, RENBP, RPS25, SYNCRIP, TLN1

Column: 41598_2024_51427_MOESM2_ESM.xlsx-12_shMfn1_DMSO_Jensen_Enrichr-Unnamed_290
Caption: DMSO and shMfn1 TMZ cells, respectively, detected in three replicates per condition (Supplementary Dataset **S1**)  Supplementary Dataset S1
Genes (13): AKR1A1, BPNT1, EEF1D, EIF4H, EZR, GANAB, HINT1, LAP3, MAP4, RAB1A, RPS25, RPS28, STRAP

Column: 41598_2024_51427_MOESM2_ESM.xlsx-12_shMfn1_DMSO_Jensen_Enrichr-Unnamed_291
Caption: DMSO and shMfn1 TMZ cells, respectively, detected in three replicates per condition (Supplementary Dataset **S1**)  Supplementary Dataset S1
Genes (13): ALDOC, ARSB, BUB3, CACYBP, CAND1, H4C1, MAPK1, MCM3, PFN1, RPS28, SDF4, TLN1, USP14

Column: 41598_2024_51427_MOESM2_ESM.xlsx-12_shMfn1_DMSO_Jensen_Enrichr-Unnamed_292
Caption: DMSO and shMfn1 TMZ cells, respectively, detected in three replicates per condition (Supplementary Dataset **S1**)  Supplementary Dataset S1
Genes (13): ATP6V1B2, BPNT1, EZR, H4C1, IGSF8, MARCKSL1, PABPC1, PDXK, PHGDH, PUF60, RENBP, SPTBN1, TF

Column: 41598_2024_51427_MOESM2_ESM.xlsx-12_shMfn1_DMSO_Jensen_Enrichr-Unnamed_293
Caption: DMSO and shMfn1 TMZ cells, respectively, detected in three replicates per condition (Supplementary Dataset **S1**)  Supplementary Dataset S1
Genes (13): ALDOA, BUB3, CANT1, CTSA, DUT, GRB2, MCM4, PFN1, QSOX1, RBBP4, SDC4, STRAP, TF

Column: 41598_2024_51427_MOESM2_ESM.xlsx-12_shMfn1_DMSO_Jensen_Enrichr-Unnamed_294
Caption: DMSO and shMfn1 TMZ cells, respectively, detected in three replicates per condition (Supplementary Dataset **S1**)  Supplementary Dataset S1
Genes (13): ALDOC, CALM3, GRB2, IGSF8, LAMA4, MARCKSL1, MAT2A, MFGE8, RAC1, SGTA, SNRPA1, TXN, VAT1

Column: 41598_2024_51427_MOESM2_ESM.xlsx-12_shMfn1_DMSO_Jensen_Enrichr-Unnamed_295
Caption: DMSO and shMfn1 TMZ cells, respectively, detected in three replicates per condition (Supplementary Dataset **S1**)  Supplementary Dataset S1
Genes (13): CALM3, CRMP1, DUT, EIF4H, GNG12, LAMB1, MAPRE1, MCM6, PABPC1, RPS20, SDC4, SNX3, SPTAN1
